Paper: PMC5387213
Source: Rummagene, which extracts columns of genes from supplementary tables. Genes are given as human symbols even where the study used another organism, and not in the table's order.

Column: 13024_2017_170_MOESM10_ESM.xls-Supplementary_Parkin_susbtrate-Human_homolog_Gene
Caption: as part of endomembrane system according to UNIPROT database (http://www.uniprot.org/) (Table 1, Additional file **10**)  The most robust Parkin responders identified in Drosophila neurons: Details of the most robust Parkin responders identified in Drosophila neurons. (XLS 58 kb)
Genes (22): PPP3CA, SND1, PGLS, AIFM3, CAT, SGPL1, CTH, FAAH2, DHRS13, EIF2B2, EIF2S1, EXOC5, SLC25A3, DHRS11, TRAPPC12, STX5, CCT4, VPS35, AARS1, HPGD, TOMM70, PDCD6IP
